Paper: PMC4119585
Gene lists read by software from the paper's tables and supplementary files (Rummagene). Names were converted to human gene symbols, whatever the organism studied; row order is not kept.

Column: 12017_2014_8308_MOESM1_ESM.docx-0-Gene
Caption: Supplementary material 1 (DOCX 128 kb)
Genes (10): DNMT3B GAPDH NANOG POU5F1 RLBP1 RPE65 SOX2 TERT TYR UTF1
